Paper: PMC12239377
Gene lists read by software from the paper's tables and supplementary files (Rummagene). Names were converted to human gene symbols, whatever the organism studied; row order is not kept.

Column: 12864_2025_11849_MOESM7_ESM.xlsx-TF_ChIP-seq_source-Unnamed_1
Genes (1837): GTF2F2 ZSCAN30 OTX1 NFATC4 ZNF491 KLF6 FOS HOXD11 GNL3 CIZ1 CDC5L ZBTB33 CDYL PALB2 CEBPG PAX5 ELK1 SOD1 MAPK1 ZNF197 CDK2 ALKBH1 YBX1 S100A10 ZNF672 ZNF10 GTF2E2 OLA1 NR1I2 ZNF703 ZSCAN26 BATF3 FBXL19 RBBP8 ZNF277 POLA1 KLF15 SP7 ZNF184 NFATC3 HNRNPUL1 RBMX ZBTB24 ARRB1 MYBBP1A ZBTB9 HOXC11 MEN1 FBXO44 ZNF350 CHD8 TBP HOXB2 TFCP2 TCF19 USF1 IKZF1 ZBTB2 ZNF512B CHD2 JUN ZNF592 BATF2 EZH2 HAT1 ZNF423 ZIC2 NR1H4 KDM3A NEUROD2 DACH1 CUL4A ZFP42 NFKB1 FOXK2 SRSF3 EP300 PCBP2 THOC5 KLF5 SMC1B ZNF12 MED26 ZNF7 TEF KAT2A PAX6 SKIL ZNF776 PHOX2B BCL9 EEA1 GATA2 BANP CPSF7 ZNF609 XRCC6 ISL2 KDM2B HES1 SMAD4 ZNF610 SETD1A ZNF250 HOXD4 HK2 ORC2 ARID1A SRSF1 TRERF1 CDK9 TERF1 GLIS1 BBX TRIM28 TCF7L2 HES7 ZSCAN32 HMBOX1 HSF4 SOX8 HES2 FOXS1 RUNX3 HMGXB3 AGO1 PHF20 TSC22D1 ZNF501 ATRX HOXB5 OVOL2 PHF8 CAMTA1 ZNF234 HOXC9 CPSF1 CDX4 ZNF615 LYL1 ZNF438 ZNF396 BPTF GPN1 JMJD1C TCF7 TFDP1 HDAC9 ZNF671 ADAR EVX1 MYPOP MBD6 TFE3 ZNF260 ELF4 ZNF341 CBX7 ZNF195 HMG20A ZNF432 PGR ASXL2 HNRNPA2B1 NKX2-8 NKX2-3 HOXD9 DDX17 ZNF407 KRABD5 CBX2 RUVBL1 ZGPAT SOX4 MYBL2 ZNF213 TWIST1 YTHDC1 OSR1 MCRS1 DNMT3L ZNF639 IKZF3 BRD7 RBBP7 TAF3 CSTF2 ATAD3A USF2 EMSY FOXA3 PSMD1 CSDC2 TLX1 ZNF558 NR2E3 ZNF704 MYC ZKSCAN5 ZNF670 AFF1 POGZ ZNF362 ZNF584 APC ZNF678 SPDEF TOX ETS1 BNC2 BDP1 RAD21 KDM4C ZFC3H1 OVOL1 HJURP ZMYND11 ZNF711 ZNF175 MAF1 HMGA2 OVOL3 ZFP14 NME2 TRIM22 ZNF579 HOXB13 ZNF468 ZNF75D ZBTB20 ZBTB44 SMC1A FOXP3 PCGF2 REPIN1 SET SOX3 NRP2 ZNF223 PTF1A ZNF490 SALL1 INSR E2F7 AHCTF1 MLX ZNF548 EBF1 RTF1 PRDM11 ZNF790 BRPF1 NR2F1 SAFB KLF9 SOX15 PHB1 ZNF614 DMTF1 SNAPC1 TRPS1 TCF7L1 BRD8 ZNF337 KAT6A QSER1 FOXP4 CAMTA2 NFE2L1 THAP9 JAZF1 MED12 ZNF544 PAX8 TRIP13 HNRNPC ZSCAN22 FOXO3 ZNF334 MTERF4 TRIM24 PRDM2 NCOR2 JUND ZNF311 MYF6 POU2AF2 TLX3 SOX11 HNF4A NEIL1 FBP1 ZNF17 UBR5 TCF21 ZSCAN29 RNASEH1 ZNF724 HEMK2 SRCAP COIL FOXF1 IKZF5 E2F8 NEDD4 ZBTB42 TOP2A ZNF112 TEAD2 ZBTB12 ZC3H10 SCML2 BACH2 MED22 INTS6 ZBTB5 INTS15 RYBP ZFX ZNF816 SMARCC2 ZNF251 VPS72 ETV5 EPAS1 ING2 RBBP5 ATM OBI1 ASCL1 ZNF749 ZNF275 ZNF570 ASH2L SUMO1 BHLHA15 ZNF692 GLIS3 SRPK1 MTA1 SHOX2 ZNF777 WRN ZNF555 SOX10 HMGN1 MYRF ZNF770 ZNF626 E2F1 PHF20L1 NR1D1 SLC30A9 ATF4 HIVEP1 MECOM ERH NAIF1 GGCT SUV39H1 VCP ZNF576 PRDM14 COBLL1 PREB ZNF700 GMEB2 RARG PITX3 U2AF1 NFE2 FOXL2 PPARGC1A TEAD4 NOS2 MED4 NETO2 HDAC8 GRHL2 SIN3B GMEB1 HOXA11 SP3 ADNP2 NCOA6 CSRNP3 POU2F1 PCGF6 SERPINE1 FIP1L1 DNMT3B SNRNP70 ZNF850 PSMB5 NELFA ZNF248 ESR1 LEF1 AGO2 CHD7 DNA2 RORB ZNF8 CSRNP2 RELA HOXA4 CDK7 CBFA2T2 ZNF224 TAF7 ZNF827 NCAPG2 VGLL1 CBFB STAT6 ZNF596 KDM2A SOX17 XRN2 ZNF641 GABPA ZNF391 ZNF782 ZNF142 MNT TF DEAF1 MITF E2F2 CDK6 RCOR1 HSF1 FOXP1 OTX2 GLIS2 SGF29 SPEN BRDT TOP1 MCM7 KHSRP HNRNPLL WTAP TBL1Y ZNF215 SMARCC1 CTSG TP73 ZFP82 ZNF772 FOXN3 SETDB1 ZBED4 ZNF326 PHF13 BRF1 ONECUT2 ATOH1 WT1 AFF4 TP53 CTR9 NRF1 TBX5 NABP2 TOX2 ELL2 ZC3H8 KLF11 XPO1 ELOA DNMT3A ZNF414 SOX6 MTF1 SFMBT1 DOT1L ZNF446 PLRG1 LHX4 SMAD1 NUFIP1 ID2 CUL3 ZNF300 ONECUT1 ZNF157 LIG4 FOXR2 HDAC2 RBFOX2 TRIM33 IGF1 GTF3A SALL4 ZNF503 PBX2 ZNF225 ZBTB37 FXR1 HOXB7 THRA ZNF879 TRIB3 PITX1 FERD3L HDAC1 RXRB SPIN1 HEY1 ZUP1 PAXIP1 KAT2B EPOP PBRM1 PPARG ZSCAN5A HAND1 MED13 ZFP90 SMC2 NUP214 FBL CBLL2 RCOR2 ZBTB40 ZNF493 HIRA ZNF383 AR ZNF778 FUBP1 NKX2-1 MAF BARX1 SCRT1 SF3B1 MPHOSPH8 NUDT21 ZNF707 ZNF557 ZNF140 PPP2R1A ZNF496 LDB2 E4F1 TFAP2C GTF2H2C WDR77 EGFR NFIB SP5 AATF TCF15 ZNF165 RBBP4 ZNF843 KLF7 PRRX1 ZNF335 ASF1A NSD3 CDT1 ZBED2 ZNF319 MTF2 FOXA1 TUT4 OLIG2 ZNF486 CDK11A HEYL ZSCAN9 ZSCAN21 ZNF677 RUNX1T1 ZNF397 NCOA1 ARID3B NUP93 PRKCQ CHAF1A NFIX CAVIN1 ZNF709 SOX1 ZFY LRRFIP1 ZNF232 SMARCAL1 CCND2 ZNF219 CSRNP1 BCL3 GTF2I ZSCAN25 ZNF865 SIX2 KLF14 GATA4 ETV1 SMARCA5 MBD5 RCOR3 CEBPA CREB1 ZNF83 ESRRB ISL1 BAZ2A PRDM15 ZNF552 NUTM1 ZNF117 ETV3 CD74 UBE3A ATXN7L3 ZNF214 FOXA2 ZNF331 JRK NCAPG ZBTB49 HDAC4 RPA1 HOXC5 ZMYND8 NR4A1 DDX20 CBX6 KLF12 ZNF138 ZMAT5 PHF2 MDN1 ZNF655 PDHA1 CREB5 PBXIP1 NACC2 ZSCAN20 BUB3 SATB1 ERG ZNF511 GLI4 ZNF572 TIGD6 ZNF768 NR1H2 PTBP3 AFDN ZNF16 KAT8 INO80 ILK USP22 RHOXF2B NCOA2 MYOG ELAVL1 NFXL1 ZSCAN18 ARID1B ZNF181 ZNF654 SMAD2 CARM1 TERF2 ZNF148 ZNF433 ZNF577 METTL14 TIGD3 IRF9 ZNF883 CASP3 ZNF57 DONSON TAF2 MBD1 KLF1 CDX1 ZNF532 MXD3 NFYA PRTN3 TBXT ZNF571 TASOR SOX21 ZNF556 SUPT5H ZNF280D ZNF697 MEIS1 MSC ZBTB3 ZNF230 GATA3 MIF ESRRG QRICH1 MCM2 WDHD1 KLF3 CHD1 OGA TFAP4 ZBTB6 TTF2 MGMT SMARCB1 CHD4 SIRT7 IRF2 CREB3 SLFN5 SMARCE1 BCL11A RNASEH2A ISX MED25 ZNF585B ZZZ3 RXRA NKX2-2 NCAPH2 ZNF674 ZKSCAN8 SMN1 DDX5 BRD4 KDM4A RING1 RIOK2 KMT2B DDIT3 CRTC2 YEATS2 HMGN3 ZNF750 ZBTB38 FOXQ1 LHX2 HDGF LMO1 CLOCK MBD3 ZFP3 LMO3 ZFP64 CPSF6 RPA2 HNF4G CSE1L DIDO1 ATF1 CASZ1 ZNF281 MXI1 ZMYM3 SAMD1 THAP7 MIER1 CHAT ZBTB7B SMAD9 TSC22D2 NOTCH3 PSIP1 MAFB ZNF785 PDS5A MRTFB HLTF SS18L1 NONO MAML1 CNOT3 HOXB8 WDR5 ZNF263 HIF1A YWHAZ PAF1 ZNF710 TSHZ1 MRTFA CIC ZNF514 E2F4 IRF2BP2 EGR2 SNAPC5 ZNF174 ZMYM4 ZNF530 RAG1 MLLT3 ZNF205 HOXC10 YY1 MIER3 CERS6 ZNF382 TLE3 PRMT1 RFX3 PURB ZKSCAN1 BRPF3 EWSR1 MAZ ZNF567 ZNF75A ZBTB25 ZNF580 ZNF583 NR2F2 CXXC1 ERCC8 DMAP1 ZNF280A NR1H3 NR2F6 CREM TSHZ2 NXF1 CUL4B PPP1R10 ZNHIT1 TOP2B GPS2 ID4 ZEB2 ZNF521 BATF ZNF512 CBX5 CDK12 DKC1 ZNF257 SOX2 RBM34 BRCA1 GLI2 FOXO1 ZNF296 DPPA3 NR4A3 VDR IKZF2 MBD3L2 MYH11 MED16 NR2C1 ZNF652 ESR2 SOX9 ZNF366 TRMT13 TAF9B ETV4 PRAME ELF2 PKM ZNF551 PHTF2 SP110 NFIL3 AHR TAF15 ERCC2 ARID4A POU2F3 ZHX2 RNF20 HNRNPL ZBTB46 ZBED1 GLMP ZNF160 E2F3 EMX1 XRCC3 SCRT2 ZNF563 ZNF662 ZNF408 SAP30 CCNT1 TBX21 CSTF3 ZNF347 PRDM4 ZNF775 YAP1 CDX2 STAT1 YBX3 BAP1 FOXO4 SETD7 LRIF1 HES4 ZNF473 RNF2 ZFHX3 PGBD5 GRHL3 NANOG INSM2 GTF2H2 SOX5 ZBTB16 ZNF92 SMAD5 HOXA10 E2F5 ZNF416 ZNF547 ZNF292 GTF3C5 NR3C1 ZNF550 IRX2 GLI1 KDM6A SALL2 MEIS2 NFIC EBF3 TOPORS AEBP2 NFKBIA MLLT1 SUPT6H CBFA2T3 ZFP91 ZNF646 TCF4 STAT4 CUX1 KANSL1 ZNF239 ZXDC JDP2 ZNF354C F2RL1 ETS2 SETD2 HMGN4 NFATC2 FOXC1 FOXH1 ZNF786 ZNF644 HNF1B HSP90B1 ZNF841 CDAN1 ZNF622 MBNL3 PAPOLG RFX5 NAT10 ZNF740 PHF12 JADE3 ZNF202 CBX3 NR0B2 SON TRMT112 PHF10 RBPJ TBX18 INTS5 DLX4 ALOX5 AHDC1 SIN3A PATZ1 MBD4 ZBTB39 MAFK SNAI2 DAXX JMJD6 RBM14 NR2C2 SMARCD1 KMT2D ZFP62 LHX5 ZNF761 CEBPE SMCHD1 HOXA3 ZNF34 BACH1 ALYREF ZFP41 ASXL3 ZNF629 ERF MEF2C ZNF329 ZNF600 PRDM12 SRPK2 ZFP30 MED30 NKX6-1 SPI1 STAT5A EPCAM WAPL BACC1 RBM15 HNF1A ZBTB43 TFAM ZBTB1 ZNF398 ZNF282 ZNF687 ZNF114 PHB2 GLYR1 MEAF6 TFEB KLF17 NAB2 ZNF394 ZNF76 MAP1LC3B CTBP2 MYB L3MBTL3 ZNF766 PADI2 STAG1 MYOCD ZNF784 ING5 ZNF664 BMI1 ZBTB8A RUVBL2 BRD3 RORA MORC2 KMT2C MKI67 HOXA7 NUCLEOLIN RBL1 OSR2 IKZF4 RBM26 CDK8 ZNF701 ZBTB26 ZNF41 TCEAL8 MAP2K1 ZBTB21 ZNF227 SUPT20H XRCC4 TRIM25 CREB3L1 ZNF737 ZNF658 SSRP1 NFIA SIRT6 RAG2 ZNF211 ZNF586 PTEN MED7 PRKDC ZNF526 ZNF77 NR5A2 THAP11 ZNF79 ZNF324 GZF1 ZNF800 SKI ZNF235 ZNF430 ZMYM2 HOMEZ GATAD2B UBE2I MAFF ZFP69B SLBP SMARCA1 JARID2 BRCA2 USF3 CHUK ZNF23 ARID5B DROSHA ZNF565 ATR GABPB2 ARID4B SUMO2 DLX6 MRE11 NFYB ARNT DTL CREBBP ZFHX2 CDC45 SMARCA2 ZNF839 ZNF280C ZNF101 FANCD2 CDC73 ZNF132 POU3F2 ADNP FOSL2 SIRT1 CDC16 KDM5C PLAG1 SP2 HOXD1 XRCC5 MED8 ZNF695 ZNF549 NCBP1 SCML4 PLSCR1 MTERF2 PRRX2 ZSCAN23 RAC1 MEF2D ASH1L FMR1 GRHL1 ZNF280B RAD51 EN1 XRCC1 ATF7 GATA1 KLF13 NFKBIZ SREBF1 AIM2 ZNF518A ZKSCAN3 ZNF146 LBX2 NELFB LCORL ZNF207 SAG ID3 ZNF516 PYGO2 MED1 NELFCD RUNX1 DDX21 HHEX BRWD1 ZNF121 TET3 MECP2 PARK7 ZNF561 HMGB1 ARID2 ZNF134 NFAT5 ZFP1 GFI1B KDM3B EGR1 CPSF4 ZNF484 ZBED5 HEXIM1 ZBTB48 ZNF746 BAHCC1 MTHFD1 MBD2 SRF PAX9 RFXAP ZNF84 INTS13 FOXK1 CGGBP1 ZNF317 DPF1 ZBTB10 HIC1 SALL3 UBP1 NEUROD1 PBX3 ASCL2 KDM6B ZNF451 THAP8 APOBEC3B ELL PBX1 MLLT10 LHX6 TET1 HECTD1 BMAL2 ZBTB7A GUCY1B1 STAT2 LRWD1 IRF4 TEAD1 ZNF333 G3BP1 WRNIP1 ZNF791 TAL1 ZNF747 MAX ZNF155 ZNF180 FXR2 HMGB2 CHD3 SMAD3 SRY TRIM37 HAND2 FOXB1 ZNF605 AHRR ELK4 HDAC6 TAF5L BHLHE40 POU5F1 NR3C2 ZNF510 PCGF5 MCM5 MGA CNBP JUNB CTNNB1 PAX7 TCF3 BRD2 SOX18 LMNA HEY2 HOXA13 ZNF587 ZNF37A RIOX2 ZNF611 HIC2 ZNF717 MSH6 MTOR PRDM6 TFDP2 BANF1 HINFP POGK ZNF212 SNAPC4 SP1 ALKBH3 KAT5 RUNX2 ZNF623 GTF3C2 NKX3-1 SS18 ERCC6 NKRF ZNF878 DUX4 SAFB2 LMNB1 MYOD1 ZSCAN4 FOXF2 ERBB2 ZXDB ZNF462 CDKN1B RBM17 STAT5B NRIP1 CASP8AP2 ZNF417 RARA PRMT5 SIPA1 CBX8 TEX10 TSC22D4 ZNF660 MAML3 NFRKB NBN POLQ ZNF581 SIX5 NELFE YEATS4 COPS2 HNRNPH1 ATOH8 ZNF431 ZNF460 SRSF9 ELF3 CEBPD FUS MLLT6 FEZF1 RELB ZNF560 HBP1 RFX7 AKNA HMGXB4 MED9 FOXC2 PRDM10 TUBG1 BICRA SMARCA4 ZNF621 FOXD3 ID1 SP4 CHD6 ZNF569 CC2D1A ZNF546 PBX4 ZNF507 FOXP2 LIN9 KAT6B S100A9 ARNT2 ATF7IP KDM5D ZNF598 MEF2A HOXB1 MSX2 EED FUBP3 SMAD7 BRF2 NR2E1 ZMAT4 BRD1 WIZ ZNF691 ABI1 MAPK14 ZFAT MYF5 METTL3 SMC4 HCFC1 GFI1 KDM5A ZBTB11 ILF3 THAP4 ICE1 SFPQ ELK3 LDB1 DMBX1 CBX1 RBSN PTBP1 CDYL2 ZNF425 NCOA4 ZNF367 ZIC5 ZNF274 RREB1 RBM39 DICER1 STAT3 GPBP1L1 BOD1L1 NPM1 ICE2 THRAP3 SVIL BCORL1 INTS12 THAP12 SREBF2 ATF6 VSX2 STAG3 SKP2 HOXB6 CCNE1 KDM4B TEAD3 KLF16 THAP1 ZNF699 ZNF266 ZNF316 TARDBP NLRP2 DNAJC2 LCOR BCL11B ZBTB14 PPARA NFYC ZNF696 HOXB4 ZNF19 FOSL1 CSNK2A1 DDX11 ZNF25 ZNF764 E2F6 POLH BCL10 ZNF449 DBP PDS5B CHCHD3 HMGN2 PCF11 POU2AF1 MTA2 CPSF2 ZNF444 HES5 NCOA3 ZMAT3 NR4A2 PCGF1 ZEB1 VRK1 MED21 ZFP36L2 CRX RBAK ZNF564 GRWD1 ZNF2 XBP1 RBM22 RLF ZNF483 ZNF256 EZH1 NHLH1 MYNN CCNT2 RARB MIER2 LMTK3 ZNF436 MCM3 KDM1B GATAD1 MATR3 L3MBTL2 ZNF792 PRMT6 ZNF71 VEZF1 IRF5 RORC IRF1 SOX13 TP53BP1 WDR33 TERT ZSCAN16 TCF25 ZNF3 LARP7 REC8 REL TFAP2B ZIK1 ESRRA SUZ12 U2AF2 NRL INTS10 ATF2 KDM5B LEO1 CHAMP1 ORC1 FOSB KANSL3 DDX39B HOXD13 EP400 ATF5 ZNF773 PCNA ZNF488 NOTCH1 CPSF3 ARHGAP35 LIN28B KMT2A ZFP2 ZNF524 FGFR1 TOX4 ZNF26 ZBTB34 ZNF593 SRSF7 IRF3 DMC1 KLF10 ERCC3 NFE2L3 SUPT16H GTF2A2 ZNF30 ZNF830 WAS RBM25 ZSCAN12 HBZ ATF3 MIXL1 EHMT1 HNRNPK ZNF302 DYRK1A NR0B1 ETV6 ZNF518B DR1 BCOR ZNF543 GTF2B LMO2 ZFHX4 ZNF574 AKAP8 ZNF441 UBE2A TGIF2 BHLHE41 ZNF713 ZNF20 PTTG1 MESP1 MED6 GTF2F1 DLX5 ZNF608 PROSER1 TRRAP GREB1 DCP1A TFAP2A MLXIP ZSCAN5B PHF6 ARID3A CSDE1 STAG2 WWTR1 FLI1 ZNF607 ZNF445 PML ZSCAN31 ZNF70 GATA6 AUTS2 HSF2 ZNF426 CEBPB TAF1C POU6F1 PHF5A BCLAF1 RERE ZC3H11A RBL2 SETX MEOX2 ASXL1 HOXA5 TBL1XR1 ZNF44 KLF4 POU2F2 ELANE ZNF33B POLR3C PIAS4 NUP98 WDR82 RFX1 TBX2 ZNF346 ASPSCR1 MDM2 TCF12 FOXJ2 NCOA5 MYBL1 ZNF33A TP63 TBX3 IRF8 SMC3 SCMH1 PRPF4 ZNF624 DDX55 SNAPC2 CREB3L2 ZNF410 TBPL1 PPP2CA ZNF276 PAWR KCMF1 TET2 ZNF404 RB1 TSC1 ZFP37 ZNF18 MYCN CTCFL PHF21A DPF2 POLR2C HIVEP3 MAU2 ZNF780A THRB PPARD SATB2 SKIC8 MYCL ZNF562 ZNF395 HSPA1A ZNF668 PRMT3 EHF DZIP1 ZNF221 HOXA9 GABPB1 NFATC1 TOE1 PHC1 OGT ZNF513 ETV2 ZNF891 DMRT2 DCP2 ZNF124 CCAR2 CRY1 KLF8 NSD2 ANAPC1 NFE2L2 TCFL5 CBX4 CXXC5 SP140 TFCP2L1 BRD9 HMGA1 CEBPZ ZNF264 GATAD2A MXD4 SYNCRIP ZNF24 PABPC1 ZNF837 NPAS2 BMAL1 EOMES DEK FOXJ3 HOXC13 PKNOX1 ACTR5 HMG20B ZNF48 PRDM1 NR5A1 TAF1 ZNF253 DNMT1 KDM1A MXD1 ZNF133 MNX1 ZNF169 ZNF485 HLF LIN54 SP140L RFXANK NCOR1 ELF1 PARP1 INTS11 BCL6 ZHX1 FOXM1 ZMIZ1 IFI16 RFX2 CTBP1 ZC3H4 ING4 ZNF189 SNAI1 MAFG MEF2B BAHD1 ZHX3 MTA3 ZNF527 PDX1 IRX5 ZFP36 SIX4 PHF19 MZF1 BCL6B ZNF384 TRAFD1 ZNF143 TGIF2LX SNIP1 CREBL2 ZNF217 USP7 TCEA2 ZNF318 CIITA AICDA ZNF354B NIPBL NKX2-5 PCGF3 ZNF597 QKI EHMT2 PROX1 YY2 KAT7 MED31 HOXC8 SIX1 HOXA6 NPAT ZBTB4 ZNF616 SIRT3 GTF3C1 TDRD3 PAX2 PCBP1 NFKB2 INTS3 ZBTB17 UBTF IRX3 ZNF680 HIF3A PIAS1 MEPCE ZNF619 UPF1 SAP130 CRTC1 SRSF4 HDAC3 DRAP1 REST ZNF589 ZSCAN5C ZNF343 NUP153 PHIP HESX1 RAD21L1 FANCM ZNF529 SMYD3

Column: 12864_2025_11849_MOESM9_ESM.xlsx-TF_motif_source-Unnamed_1
Genes (1024): ZNF614 SP5 ZNF285 SOX18 NKX2-1 ZNF32 ZNF333 ZBED4 ZNF784 ZNF564 PPARG NFAT5 IRX5 ZFX ZNF121 NEUROD2 NR2F2 TGIF2 ARNT ZNF260 HIF3A ZNF582 KLF9 ZKSCAN1 ALX1 POU4F3 NPAS2 KLF6 FOXI1 UBP1 ZSCAN31 TBX6 LHX1 HOXB4 FOXF1 ZNF740 PBX2 PITX2 LHX9 HOXD12 IRX1 DLX3 REST ZBTB7A POU6F1 RORA NFYA HOXA3 ZNF431 MEOX1 ZNF528 BARX2 NHLH1 POU4F2 HAND2 OVOL3 TBXT SHOX2 ZNF148 BACH1 GSX1 ZKSCAN5 TCF12 IRX3 JUN BATF ZNF316 ZNF711 HOXD13 OTX2 ZIC3 ZNF677 HOXC13 RFX1 NR1D1 SOX1 DLX2 FOXP4 RARA ZNF491 ZNF98 ZEB2 LYL1 BARHL1 ZNF808 ZNF184 FOXB1 KLF1 MAFG SMAD5 PTF1A ZNF74 PRDM4 CEBPG MEF2B ZNF713 ATF1 ZBTB33 FOXO4 NR5A2 ZNF880 ZSCAN29 ZNF182 SOX14 CREB3 ARNT2 STAT6 DBP OSR1 PBX4 MYBL2 ZNF616 CTCF STAT1 ELK3 ATOH7 SOX6 TFAP2E LBX1 ZFP90 ZFP14 ZBTB32 ZNF774 ZNF662 LHX5 TBX1 SOX13 ZNF560 CEBPD MYT1L TFE3 TCF7L2 DMBX1 ZFP69 MESP2 ZNF846 TFCP2 HMX2 GATA3 ZNF92 CDX4 MYOD1 HOXB13 RFX6 FIGLA SP4 ZNF331 ZNF664 MAX POU3F1 ZNF337 ZNF484 ZNF26 ZNF366 ZNF135 RBPJ PAX7 ZNF510 ZNF343 ZNF554 CDX2 ZNF506 ZNF684 HOXC10 ZNF329 ZFP69B EN1 HOXB5 ESX1 ZIC2 ZNF454 MEIS3 ZNF284 ZNF396 TLX3 HMX3 ZNF19 OVOL1 KLF11 HOXA5 ZNF540 ZNF577 ZNF714 ZNF525 STAT4 NR2F1 SKOR1 SKOR2 ZNF324 ELF1 KLF8 OSR2 RFX4 NR2C1 E4F1 NANOG RHOXF2 ZNF571 ZNF823 RFX2 ZNF213 JUNB ELK1 RFX3 ZIC1 ZNF766 SNAI3 ATF2 ASCL1 NKX3-1 NRF1 ZNF480 ZNF578 HOXC8 ZNF93 OVOL2 MEF2D PROX1 POU3F2 VAX2 KLF10 TAF1 AHRR SOHLH2 HOMEZ CEBPE ZNF432 GSC2 SOX15 SREBF2 SMAD3 MSANTD3 TP53 SNAI2 ZKSCAN3 ZBTB21 PRDM14 BATF3 SOX8 HOXB8 DLX4 ETV1 ZNF341 KLF13 ZBTB11 SOX17 HOXD11 ZSCAN23 SOX30 RELA BHLHE22 HES6 ZNF771 ZNF383 EPAS1 ISL2 ZNF716 ZSCAN4 HOXA2 OLIG2 HSF5 ZNF140 ZBTB49 ZBTB2 ETV5 ZNF75A MNT ZFP28 CEBPZ ZNF550 ZNF45 BARHL2 GLI1 ZBTB45 PRDM5 NR6A1 ZNF320 ZNF605 AHR ZNF783 ZNF2 ZNF23 FOXJ2 HIC1 PLAG1 ZBED2 PAX6 ZNF629 E2F1 ZSCAN22 TEAD1 GATA6 ZIK1 ZNF675 ELK4 EGR2 NR5A1 ZNF805 ZNF692 PRDM9 ZNF417 NR4A2 MSX2 HIC2 NR1D2 GLI4 HNF4A EN2 ZNF705G FOXJ3 KMT2B ZNF407 ZNF189 DRGX THRA POU2F2 HESX1 KLF14 ZNF597 CREB1 NR1I2 HOXA6 ZNF485 GCM1 ETV4 NHLH2 ARID1A TBX18 PGR ZNF263 GLIS2 DMRTA2 GFI1 HEY2 CDX1 ZNF141 NFATC4 BHLHE23 ZNF37A ZSCAN1 ZNF649 HOXB6 KLF4 SNAI1 ELF5 MAFF MZF1 ZNF34 ZNF680 STAT5A ZIC4 ZNF436 ZBTB48 HOXB2 RARG TFAP4 DMRTA1 HLF NFATC3 FOXD1 MSX1 SHOX ZNF302 USF2 ZNF254 GMEB1 MYBL1 LHX2 ELF2 ZNF557 ZNF264 SIX2 ZBED5 GABPA HSF4 ZNF30 MNX1 ZNF585B SOX7 PBX3 ZSCAN5C ZFP64 ZNF543 ZNF90 MBNL2 VAX1 ZBTB14 HOXD4 ZNF799 CREB5 ZNF768 FOSL2 ZNF382 ZNF8 LBX2 ZNF41 STAT2 DLX6 ZNF77 TCF21 ZNF410 ZNF354C DUXA MAZ FOXA1 HSF2 ZNF274 PHOX2A ZNF440 ZNF610 ZNF124 THAP11 SREBF1 ZFP82 RELB ZNF3 ZFP1 FOXR2 ZNF85 ZNF674 ZBTB24 LEF1 ESRRA ATF5 BBX ZKSCAN8 HSF1 TBR1 HNF1B MYCN HES7 IRF9 PAX5 TFEC RAX2 ZFP57 NR2E1 ZNF276 PRDM6 JUND NR1H4 STAT5B ZNF587 ZNF707 MITF CUX2 IKZF2 INSM1 SPI1 PAX8 ZIC5 ZBTB6 HOXD1 ZBTB40 VDR ZNF791 ZFP37 ZNF789 YY1 BNC2 IRF8 NR1H3 HMX1 ZNF350 NOTO TEAD3 ESRRG NFE2L2 SP3 MEIS2 GATA4 TBX3 SIX4 CEBPA HMBOX1 TEAD2 ZNF345 NFIL3 EVX1 ZBED1 ZNF561 STAT3 NONO HOXD8 POU6F2 VEZF1 HOXA11 ZNF623 TBX4 FOXS1 ZNF449 ZNF16 MYF6 ZNF627 FOXD2 ETV2 CENPB GLIS3 ESR1 HAND1 SP8 FOXD3 ZNF157 ELF4 TP73 ISL1 TRPS1 ATF6 ZNF563 ZNF429 HOXB7 ZNF567 E2F4 TFAP2B SATB1 IRF4 DMRT3 FOXC2 FOXC1 ZNF613 RFX7 RARB NR2F6 POU3F3 PKNOX1 ZNF782 YBX1 NKX2-5 HOXD10 NR1H2 ZBTB22 ZNF33B ZNF524 HES1 SRF ZNF44 PITX3 HMGA1 NR3C2 HOXD9 LMX1B HES2 TCF3 ZNF10 ZNF222 DMRTC2 FOXP3 SPIB ZNF507 ALX3 ZNF793 ZNF586 EMX1 RORB ZNF257 TFAP2A ZSCAN20 TBX21 FOXK1 ZNF468 PITX1 ZNF730 ZNF574 ZNF134 E2F2 MXI1 NPAS4 FOXA3 HSFY1 FOXH1 NFKB2 GATA1 ZNF534 POU3F4 ZNF460 ZBTB20 BCL11B ADNP KLF3 TGIF2LY ZNF891 FOSL1 FOXN3 ZNF816 ZNF780A SIX6 EGR3 GRHL2 ZNF423 MEOX2 TCF15 NFATC1 E2F6 SP2 ZNF251 E2F7 SRY ZNF770 ZNF322 ZBTB16 FOXE1 FOXO1 ZNF669 ZNF570 TGIF2LX OLIG3 THAP5 GMEB2 PATZ1 TFEB THAP1 NFIC ZNF430 ZNF317 ZNF101 TAL1 ZNF547 ZNF483 HOXA10 MEF2C ZNF860 ZNF354A ZNF146 NFE2L1 MYB HOXB1 LHX6 GLI3 ZNF112 ZNF486 ZNF467 ZNF273 ZNF266 USF1 ONECUT2 ZNF530 WT1 HOXA1 LMX1A ZSCAN5A VENTX ZSCAN9 ZNF704 CPEB1 ZNF362 ZNF304 ZNF594 FOXA2 FOXK2 ATF6B ZNF513 ZNF197 TEF CREB3L4 KLF15 KMT2A ISX ATF3 BHLHE41 ZNF35 IRX2 MYF5 SOX9 ZBTB7B FEZF1 TFCP2L1 PKNOX2 TFDP1 TEAD4 GATA5 ZNF205 MYOG RXRG NKX2-4 VSX1 NPAS3 ZNF18 SP1 ETV3 TGIF1 ZFP91 ZNF12 PAX9 ZNF133 PAX3 BACH2 ZNF433 ZNF527 MEF2A PROP1 EBF1 FOXP2 LHX8 ZNF595 ZNF174 ZNF177 ZNF821 EBF3 FOXO3 NEUROD1 ZNF425 FOXP1 ZNF280D FOS ZNF418 HOXC12 ZNF296 EMX2 GLIS1 ZNF75D NEUROG2 ZNF195 ZNF441 PBX1 ARGFX PHOX2B ZNF7 GLI2 MLX ZNF180 BMAL1 FOXM1 ZNF384 SOX5 PRDM1 SPIC OLIG1 PRRX1 ZBTB17 ZNF621 NKX2-3 DMRTB1 ZNF175 GRHL1 POU4F1 VSX2 NFIB TBX20 MAFK HNF1A ZNF385D SALL1 CRX POU2F3 ZNF502 POU5F1 ZNF776 ZNF490 ZNF765 RUNX3 FEZF2 ZNF558 ETS1 ZBTB12 ZNF100 ZNF143 MTF1 MEIS1 E2F8 EGR4 ZNF79 PAX4 HOXC4 CREB3L1 HOXA9 SCRT2 LHX3 HINFP GSX2 ZNF660 MXD4 ZNF787 TBX15 ZNF778 TWIST1 ETV7 PRRX2 DUX4 EBF2 FOXL1 ZNF682 NFYB ERF RREB1 ZBTB18 MIXL1 SIX3 SOX12 PRDM15 KLF17 HOXC9 SMAD2 BCL6B NR3C1 TFAP2C PRDM13 SOX4 GATA2 ZNF24 ZFP42 FOXF2 RXRA ZNF671 CREM FOSB RHOXF1 GCM2 ZNF224 MYC ZNF280A ZNF160 ZNF76 HOXB3 GBX1 ZNF615 ZNF573 NRL NR2C2 THRB IRF3 NKX6-1 BCL6 ZNF652 ZBTB44 MSGN1 TLX2 BHLHE40 ZFP3 DPF1 ERG IRF1 IRF6 DLX5 ZNF750 ZNF335 TWIST2 EHF ESR2 ZNF879 PRDM16 KLF5 ZNF267 ZBTB43 KLF12 MAFA RXRB ATOH8 NKX2-8 DPRX SALL4 SOX21 ZNF786 DMRT1 HOXC11 ZNF479 ZBTB7C LHX4 ZNF736 HOXA4 ZNF585A CTCFL LRRFIP1 TCFL5 XBP1 TCF4 ZNF566 ELF3 YY2 ZNF239 ZIM3 TCF7 SCRT1 ZNF165 ZNF548 KLF2 ZNF283 HOXD3 POU1F1 TBX2 ZNF250 NFIX SP7 NR4A1 NKX3-2 ZNF492 RUNX2 ZNF681 FOXG1 ESRRB POU5F1B ZEB1 ARX ZNF282 SOX10 ZBTB37 ZBTB42 ZNF611 TBX19 NEUROG1 ZNF562 ZNF416 ZNF584 ZNF281 NFKB1 ZNF84 ZNF444 ZNF132 SOX11 ZNF223 ZNF519 MYNN ZSCAN16 NFIA ZBTB26 EOMES MSC PAX1 SPDEF RFX5 FLI1 NFYC RUNX1 MLXIPL FEV ZNF462 NFATC2 TBX5 IKZF1 HEY1 UNCX ZNF549 ZNF214 ATF4 ZNF626 PPARD ZNF529 MESP1 ATOH1 HOXB9 IRF5 BSX ZNF790 ASCL2 ZNF875 NKX6-3 ZNF749 GBX2 AR ZSCAN21 E2F3 OTX1 NFE2 BARX1 HOXA7 MAFB PAX2 ZNF565 PPARA JDP2 IRF7 PLAGL2 KLF7 NR1I3 BHLHA15 ZNF580 ZFP41 HIF1A TCF7L1 ZNF701 RBAK EGR1 CEBPB ZNF48 CREB3L2 ZNF81 ZNF211 EVX2 ETS2 REL NKX6-2 SOX2 SIX1 DLX1 SP9 ZNF248 ZNF443 BCL11A ALX4 HES5 ATF7 ETV6 MGA TBP ZNF394 ZNF154 ZNF544 ZNF708 ONECUT1 RORC RAX HOXA13 GSC NKX2-2 SMAD4 CUX1 GFI1B FOXL2 DDIT3 ZNF596 SOX3 TP63 ONECUT3 FOXO6 IRF2 FERD3L MAF ZNF136 ZNF28 KLF16 POU2F1 PDX1 CLOCK ZNF667 HNF4G
